Paper: PMC11996912
Source: Rummagene, which extracts columns of genes from supplementary tables. Genes are given as human symbols even where the study used another organism, and not in the table's order.

Column: jci-135-187778-s146.pdf-3-Protein
Genes (9): EIF6 RPL11 RPL22 RPL23 RPL26 RPL5 RPS3 SBDS TCEAL1
